Gene lists read by software from the paper's tables and supplementary files (Rummagene). Names were converted to human gene symbols, whatever the organism studied; row order is not kept.

Genes (9): SREBF1, DCN, IGFALS, PPP1R3B, TUBA4A, GCK, CLDN4, PPP1R3C, INHBE
Column: v1.xml-Table_1-Gene_Symbol

Paper: PMC13606173
